Paper: PMC5354476
Gene lists read by software from the paper's tables and supplementary files (Rummagene). Names were converted to human gene symbols, whatever the organism studied; row order is not kept.

Column: oncotarget-07-68242-s004.xlsx-Table_S3-Unnamed_1
Caption: three samples (Figure S2A). The detailed information of differentially expressed proteins was shown in **Supplementary Table S3**
Genes (325): AADAT AASS ACACB ACADL ACOT12 ACSL4 ACSM2A ACSM3 ADH1A ADH1B ADH1C ADH4 ADH6 ADHFE1 ADSS1 AGL AGR2 AKR1B10 AKR1C2 AKR7A3 ALDH18A1 ALDH1L1 ALDH8A1 ANKHD1 ANP32E ANXA3 AOC3 ARSD ARSL ASPDH ASS1 ATP11C ATP1B3 BBOX1 BCKDHB BCO2 BDH2 BHMT BHMT2 CA5A CAMP CBR4 CBX3 CD2BP2 CD36 CD81 CDA CDH13 CDK4 CEACAM8 CHD4 CKAP4 CKMT1A CLC CLEC4M CNOT3 COL15A1 COL3A1 COLEC10 COLEC11 COX6C CPA3 CPSF7 CRP CRYAB CT47A1 CTH CTSF CYP1A2 CYP2A6 CYP2E1 CYP3A4 CYP4A11 CYP4F2 CYP4F3 CYP8B1 CYRIA DAO DCXR DES DHRS1 DHRS2 DIRAS2 DIS3 DLG1 DMD DPH1 DPH5 EFHD1 EHD2 EHD3 ELANE ENO3 EPB42 FARSA FBL FBLL1 FBLN1 FCGR2C FECH FGGY FHOD1 FN1 FTCD FUOM FUS GALT GBA3 GCDH GGH GGT5 GLDC GLS2 GLYAT GLYATL1 GLYCTK GMPS GNAI3 GNMT GPD1 GPHN GRHPR GSTA1 GSTA2 GSTM1 GSTM4 GSTO1 GSTP1 GSTZ1 GYG2 GYS1 GYS2 H1-0 H1-2 H1-5 HACL2 HAO2 HBA2 HBD HDAC6 HK2 HLA-DRB1 HNRNPA1 HNRNPAB HNRNPD HNRNPDL HOGA1 HPD HSD11B1 HSD17B13 HSPA1A ITGA2 ITGA2B ITGA9 ITGB3 ITPA JUP KIDINS220 KMO KMT2A KPNA2 KYNU LAMA2 LAMB1 LCN2 LDHD LGALS4 LIPC MACF1 MAD1L1 MAGEA4 MARCO MBL2 MCM2 MCM4 MCM5 MCM6 MEP1A MFAP4 MIA3 MOCOS MRC1 MRTFB MRTO4 MSMO1 MSRA MTHFD1 MX1 NAA50 NAGS NAT10 NBAS NCAM1 NDUFA12 NME1 NPC1 NPM1 NUDT6 NUP54 OGDHL OLFML1 PAH PARVA PCK1 PCNA PCTP PDCL3 PFKFB1 PFKM PGM5 PHKB PHYHD1 PNMA5 POLR1C POLR2D PON1 PON3 PPM1G PPP6R3 PRG4 PRKAR2B PRPF4 PRTN3 PSME3 PSPC1 PSPH PUS1 PYCR1 PYCR2 RAC2 RBM8A RBMX RBP1 RCC1 RDH16 RDH5 REEP6 RHPN2 RIOX2 RNASE3 RNMT RPL13A RPL18 RPL27A RPL28 RPL32 RPL35 RPL4 RPL7 RPS24 RPS6 RPS9 RRM2 RTN4 S100P SAE1 SAT2 SCRN2 SDCCAG8 SERPINE1 SET SF3A3 SFN SFPQ SHPK SIGLEC1 SLC25A4 SLC2A2 SLCO1B1 SMC4 SMCHD1 SNAP29 SORD SRSF1 SRSF2 SRSF3 SRSF6 SRSF7 SRSF9 SSRP1 STAB1 STAB2 STAU1 STBD1 STEAP3 STIP1 SUPT16H SYNE1 SYNJ1 TAT TCOF1 TGFBRAP1 THBS2 THEM4 THOC3 THOC5 TKFC TKTL1 TM7SF2 TOP2A TPD52L2 TRA2B TSPY8 TTC36 TTN TTPA UCHL1 UGP2 UGT1A1 UGT1A5 UGT1A7 UGT1A9 UGT2B10 UGT2B15 UGT2B4 UGT2B7 UQCC1 UROC1 VIL1 VPS4B WDR5 WDR83 XRCC6 YIPF3 YWHAQ

Column: oncotarget-07-68242-s007.xlsx-Table_S6-Table_S6_The_K-Means_Clustering_of_Differentially_Expressed_Proteins
Caption: its expression were clustered in heat map based on K-means algorithm (Figure 4 and **Supplementary Table S6**)
Genes (648): AADAT AASS ABCB1 ABCB11 ACAA2 ACACB ACADL ACAT1 ACOT12 ACOT13 ACOX2 ACSL4 ACSL5 ACSL6 ACSM2A ACSM3 ACSM5 ACTC1 ACY3 ADH1A ADH1B ADH1C ADH4 ADH6 ADHFE1 ADI1 ADK ADSS1 AEBP1 AFMID AFP AGL AGR2 AGXT2 AKR1B10 AKR1C2 AKR7A3 ALDH18A1 ALDH1L1 ALDH8A1 ALOX15B ALPI AMACR ANKHD1 ANP32B ANP32E ANXA3 ANXA4 AOC3 APOA1 APOA4 APOC1 APOE ARHGAP1 ARHGAP4 ARHGEF10L ARHGEF18 ARSD ARSL ASNS ASPDH ASPG ASPN ASS1 ATP11C ATP1B3 ATP6V0D1 ATP6V1C1 B2M BAG2 BBOX1 BCAT2 BCKDHB BCL2L13 BCO2 BDH2 BHMT BHMT2 BLTP2 BLVRA BOLA2 C17orf75 C1QC CA5A CAMP CAPG CARHSP1 CBR4 CBX3 CD2BP2 CD36 CD81 CD82 CDA CDC27 CDC5L CDH13 CDK4 CDK5 CEACAM1 CEACAM8 CERT1 CHD4 CHI3L1 CHP1 CKAP4 CKMT1A CLC CLEC4M CLTA CLU CNN3 CNOT3 COL11A1 COL15A1 COL1A1 COL1A2 COL3A1 COL5A2 COL8A1 COLEC10 COLEC11 COQ7 COQ9 COX6C CPA3 CPB2 CPSF7 CPVL CRP CRYAB CRYM CT47A1 CTH CTSA CTSF CYBA CYP1A2 CYP2A6 CYP2C9 CYP2E1 CYP3A4 CYP3A5 CYP4A11 CYP4F2 CYP4F3 CYP8B1 CYRIA D2HGDH DAO DBN1 DCXR DDX21 DDX5 DES DHRS1 DHRS2 DIRAS2 DIS3 DLG1 DMD DNAJB9 DOCK7 DPH1 DPH5 DPM1 DPT DTD2 DYNC1I2 ECI2 EEF1D EFEMP1 EFEMP2 EFHD1 EHD2 EHD3 EIF3K EIF4G1 EIF4G2 EIF5 ELANE ELOB EMC3 EML1 ENO2 ENO3 EOGT EPB41L5 EPB42 EPX ERO1B ETNK2 EXOC3L4 FAAH FABP4 FABP5 FAF1 FAM151A FAM185A FAM91A1 FARSA FBL FBLL1 FBLN1 FBLN2 FBLN5 FBP2 FBXO2 FCGR2C FCN3 FDFT1 FECH FGGY FHOD1 FKBP10 FLNC FMOD FN1 FTCD FUOM FUS G6PD GALT GAMT GBA3 GCA GCDH GCHFR GGH GGT5 GLDC GLS2 GLYAT GLYATL1 GLYCTK GMPR GMPS GNAI3 GNMT GNPNAT1 GOLGA4 GPC3 GPD1 GPD2 GPHN GPX3 GRHPR GSDME GSTA1 GSTA2 GSTM1 GSTM4 GSTO1 GSTP1 GSTT1 GSTZ1 GYG2 GYS1 GYS2 H1-0 H1-2 H1-5 H2BC13 HACL1 HACL2 HAO2 HBA2 HBD HBG1 HBG2 HDAC6 HDGF HECTD1 HERC2 HK2 HLA-A HLA-B HLA-DQA1 HLA-DQB1 HLA-DRB1 HMCN1 HMGB2 HNRNPA1 HNRNPA2B1 HNRNPAB HNRNPC HNRNPD HNRNPDL HOGA1 HPD HPGD HS1BP3 HSD11B1 HSD17B13 HSD17B6 HSP90AB1 HSPA1A HSPA4 HSPH1 HTRA3 HYI ICAM1 IGF2BP1 IKBIP IMPA1 IMPDH2 IPO5 IPO7 IQSEC1 ISG15 ITGA2 ITGA2B ITGA9 ITGAM ITGB3 ITPA JUP KHDRBS1 KHK KIDINS220 KMO KMT2A KPNA2 KYNU L2HGDH LAMA2 LAMA4 LAMB1 LCN2 LDHD LGALS3 LGALS4 LIPC LMAN2L LONP2 LPA LPCAT2 LRG1 LTBP2 LTBP4 LTF LUC7L2 MACF1 MAD1L1 MAGEA4 MAGOH MAN2B2 MAP1B MAPRE1 MAPRE2 MARCO MBL2 MBLAC2 MCM2 MCM4 MCM5 MCM6 MCTS1 MEP1A MFAP4 MGAT2 MGLL MIA3 MLF2 MME MMP14 MNDA MOCOS MPDZ MPO MPRIP MRC1 MRTFB MRTO4 MSMO1 MSRA MT1F MTHFD1 MTHFS MVK MX1 MYL9 MYOF MZB1 NAA50 NAAA NAALADL1 NAGS NAP1L1 NASP NAT10 NAT8 NAXD NBAS NCAM1 NDUFA10 NDUFA12 NDUFB5 NEXN NFS1 NIBAN1 NIBAN2 NID2 NLRC4 NME1 NPC1 NPM1 NQO1 NT5C NUCLEOLIN NUDT14 NUDT6 NUP54 NUP93 OGDHL OLFM4 OLFML1 P4HA1 PAH PALLD PARVA PCK1 PCNA PCOLCE PCTP PDCD6IP PDCL3 PDLIM7 PEG10 PFKFB1 PFKM PGM5 PHF6 PHKA2 PHKB PHYHD1 PHYKPL PIP PKM PLIN3 PLOD2 PLTP PNMA5 PNPO POLR1C POLR2D PON1 PON3 POTEI PPM1G PPP1R9B PPP6R3 PRELP PRG4 PRKAR2B PRODH2 PRPF31 PRPF4 PRTN3 PSMD4 PSME3 PSPC1 PSPH PTGR3 PTK2B PUS1 PWP2 PXMP2 PYCR1 PYCR2 PYCR3 RAB17 RAB8B RAC2 RALY RBBP4 RBM39 RBM8A RBMX RBP1 RBP5 RCC1 RCN2 RCN3 RDH16 RDH5 REEP6 RHPN2 RIOX2 RMDN1 RNASE3 RNMT RPL13A RPL18 RPL27A RPL28 RPL32 RPL35 RPL4 RPL7 RPS10 RPS15 RPS24 RPS4Y1 RPS6 RPS9 RRM2 RTN4 S100A10 S100A11 S100A13 S100A8 S100A9 S100P SAE1 SAT2 SCIN SCLY SCRN1 SCRN2 SDCCAG8 SDSL SEC14L4 SEC61B SELENOO SERPINA1 SERPINA3 SERPINE1 SERPINF1 SET SF3A3 SFN SFPQ SFXN2 SGCD SH3BGRL SHPK SIGLEC1 SLC16A3 SLC25A24 SLC25A4 SLC25A6 SLC2A2 SLC2A3 SLC37A4 SLCO1B1 SMC4 SMCHD1 SMS SNAP29 SNRPA1 SORBS1 SORBS2 SORD SPR SPTBN2 SQSTM1 SRI SRRT SRSF1 SRSF2 SRSF3 SRSF6 SRSF7 SRSF9 SSB SSRP1 STAB1 STAB2 STARD5 STAU1 STBD1 STEAP3 STEAP4 STIP1 STK3 STS SUMO2 SUPT16H SYNE1 SYNGR2 SYNJ1 TAGLN TAP1 TAP2 TAT TBXAS1 TCOF1 TFRC TGFBRAP1 TGOLN2 THAP4 THBS2 THEM4 THOC3 THOC5 TKFC TKTL1 TM7SF2 TMCO1 TOP2A TPD52 TPD52L2 TPM1 TPM4 TRA2B TRIM28 TSPY8 TSTD1 TTC36 TTC38 TTN TTPA TUBGCP2 TXNL4A TXNRD1 UBA2 UCHL1 UGP2 UGT1A1 UGT1A5 UGT1A7 UGT1A9 UGT2B10 UGT2B15 UGT2B17 UGT2B4 UGT2B7 UQCC1 UQCRB UROC1 VASP VCAN VIL1 VNN1 VPS4B WDR5 WDR83 XDH XPNPEP2 XRCC6 YIPF3 YTHDF3 YWHAH YWHAQ YWHAZ ZC3H15 ZC3HAV1L

Column: oncotarget-07-68242-s005.xlsx-Table_S4-Unnamed_1
Genes (359): AADAT AASS ABCB11 ACAA2 ACACB ACADL ACAT1 ACOT12 ACOT13 ACOX2 ACSL4 ACSL6 ACSM3 ACSM5 ACY3 ADH1A ADH1C ADH6 ADHFE1 ADI1 ADSS1 AFMID AGXT2 AKR7A3 ALDH18A1 ALDH1L1 ALDH8A1 ALOX15B AMACR ANKHD1 ANXA4 AOC3 APOA1 APOA4 ARHGEF18 ARSD ASNS ASPG ATP1B3 ATP6V0D1 BAG2 BBOX1 BCAT2 BCL2L13 BCO2 BDH2 BHMT2 BLTP2 BOLA2 CA5A CBR4 CBX3 CD81 CDC27 CDC5L CDK5 CEACAM1 CHD4 CHI3L1 CHP1 CLEC4M CLU COLEC10 COQ7 COQ9 CPB2 CPSF7 CPVL CRP CRYAB CRYM CT47A1 CTSA CTSF CYBA CYP1A2 CYP2A6 CYP3A4 CYP3A5 CYP4F3 D2HGDH DAO DDX21 DDX5 DES DHRS1 DHRS2 DIRAS2 DLG1 DMD DNAJB9 DOCK7 DPH1 DPH5 DPM1 DTD2 EHD3 EIF3K EIF4G2 EIF5 ELOB EMC3 EML1 ENO2 ENO3 EPX ETNK2 FAAH FABP4 FABP5 FAF1 FARSA FBXO2 FCGR2C FCN3 FECH FGGY FHOD1 FKBP10 FTCD FUOM GAMT GBA3 GCA GLDC GLS2 GLYATL1 GLYCTK GNAI3 GNMT GPC3 GPD1 GPD2 GPHN GSDME GSTA2 GSTM1 GSTM4 GSTO1 GSTZ1 GYG2 GYS2 H1-0 H1-2 H1-5 HBG1 HBG2 HDAC6 HECTD1 HERC2 HK2 HLA-B HLA-DRB1 HMGB2 HNRNPA1 HNRNPA2B1 HNRNPAB HNRNPC HNRNPD HNRNPDL HOGA1 HPD HSD17B13 HSD17B6 HSP90AB1 HYI ICAM1 IGF2BP1 IKBIP IMPDH2 IPO7 ISG15 ITGA9 ITGAM ITGB3 ITPA KHDRBS1 KIDINS220 KMO KPNA2 KYNU LAMA2 LCN2 LDHD LGALS3 LIPC LONP2 LPA LPCAT2 LTF LUC7L2 MACF1 MAD1L1 MAGEA4 MAGOH MAPRE1 MARCO MBL2 MBLAC2 MCM2 MCM6 MNDA MOCOS MPO MPRIP MRTFB MSRA MT1F NAA50 NAAA NAALADL1 NAGS NAP1L1 NASP NAT10 NAXD NBAS NCAM1 NDUFB5 NLRC4 NPC1 NPM1 NT5C NUCLEOLIN NUDT14 NUDT6 NUP54 NUP93 OGDHL OLFM4 P4HA1 PCK1 PCNA PCTP PDCD6IP PEG10 PFKFB1 PHKA2 PHYHD1 PHYKPL PKM PLIN3 PLOD2 PLTP PNMA5 PNPO POTEI PPP1R9B PRODH2 PRPF31 PRPF4 PSME3 PSPC1 PSPH PTGR3 PTK2B PWP2 PYCR1 PYCR2 RAB17 RAB8B RALY RBBP4 RBM8A RBMX RBP5 RCN2 RDH5 RHPN2 RNASE3 RNMT RPL18 RPL32 RPL35 RPL7 RPS10 RPS24 RPS4Y1 RPS9 RRM2 RTN4 S100A11 S100A8 S100A9 S100P SAE1 SCIN SCLY SCRN2 SDCCAG8 SDSL SEC61B SELENOO SERPINA3 SERPINE1 SF3A3 SFN SGCD SHPK SLC16A3 SLC25A24 SLC25A6 SLC2A2 SLC2A3 SLC37A4 SLCO1B1 SMC4 SMCHD1 SMS SNRPA1 SORBS1 SORBS2 SORD SPR SPTBN2 SRRT SRSF9 SSB SSRP1 STAB2 STARD5 STAU1 STBD1 STEAP3 STEAP4 STS SUMO2 SYNE1 TAT TCOF1 TFRC TGFBRAP1 TGOLN2 THAP4 THBS2 THEM4 THOC5 TKTL1 TMCO1 TRA2B TRIM28 TSPY8 TTC36 TTN TUBGCP2 UBA2 UGT1A1 UGT1A5 UGT1A7 UGT1A9 UGT2B15 UGT2B17 UGT2B7 UROC1 VASP XPNPEP2 YWHAH YWHAQ ZC3HAV1L

Column: oncotarget-07-68242-s006.xlsx-Table_S5-Unnamed_1
Caption: (Figure S2A). The detailed information of differentially expressed proteins was shown in Supplementary Table S3–**S5**
Genes (375): AADAT AASS ABCB1 ACAA2 ACACB ACADL ACAT1 ACOT12 ACSL4 ACSL5 ACSM2A ACSM3 ACSM5 ACTC1 ACY3 ADH1A ADH1C ADH6 ADHFE1 ADK ADSS1 AEBP1 AFMID AFP AGR2 AGXT2 AKR1B10 ALDH8A1 ALPI AMACR ANKHD1 ANP32B APOA4 APOC1 APOE ARHGAP1 ARHGAP4 ARHGEF10L ARSD ASNS ASPN ATP11C ATP1B3 ATP6V1C1 B2M BBOX1 BCKDHB BCO2 BDH2 BHMT2 BLVRA C17orf75 C1QC CA5A CAPG CARHSP1 CBR4 CD81 CD82 CDA CDC27 CERT1 CHD4 CHP1 CLC CLEC4M CLTA CNN3 COL11A1 COL1A1 COL1A2 COL3A1 COL5A2 COL8A1 COLEC10 COX6C CPSF7 CRYAB CRYM CT47A1 CTSF CYP1A2 CYP2A6 CYP2C9 CYP2E1 CYP3A4 CYP3A5 CYP8B1 D2HGDH DAO DBN1 DDX5 DHRS1 DIRAS2 DPT DYNC1I2 ECI2 EEF1D EFEMP1 EFEMP2 EHD3 EIF4G1 EIF5 EMC3 ENO3 EOGT EPB41L5 ERO1B EXOC3L4 FAAH FABP5 FAF1 FAM151A FAM185A FAM91A1 FARSA FBLN1 FBLN2 FBLN5 FBP2 FBXO2 FCGR2C FDFT1 FECH FKBP10 FLNC FMOD FTCD FUOM G6PD GBA3 GCDH GCHFR GLDC GLS2 GLYATL1 GLYCTK GMPR GNMT GNPNAT1 GOLGA4 GPD1 GPX3 GSTA2 GSTM1 GSTM4 GSTO1 GSTT1 GSTZ1 GYG2 GYS1 GYS2 H1-0 H2BC13 HACL1 HAO2 HBD HBG2 HDGF HECTD1 HLA-A HLA-B HLA-DQA1 HLA-DQB1 HLA-DRB1 HMCN1 HNRNPAB HNRNPDL HOGA1 HPGD HS1BP3 HSD17B13 HSD17B6 HSP90AB1 HSPA4 HSPH1 HTRA3 HYI IKBIP IMPA1 IPO5 IQSEC1 ITGA2 ITPA KHK KIDINS220 KMO KMT2A KPNA2 L2HGDH LAMA2 LAMA4 LAMB1 LGALS3 LIPC LMAN2L LONP2 LPCAT2 LRG1 LTBP2 LTBP4 MACF1 MAD1L1 MAGEA4 MAGOH MAN2B2 MAP1B MAPRE1 MAPRE2 MARCO MBL2 MBLAC2 MCM2 MCTS1 MGAT2 MGLL MIA3 MLF2 MME MMP14 MOCOS MPDZ MRTFB MSRA MT1F MTHFS MVK MYL9 MYOF MZB1 NAGS NASP NAT8 NBAS NDUFA10 NEXN NFS1 NIBAN1 NIBAN2 NID2 NLRC4 NQO1 NUCLEOLIN NUDT6 NUP54 OGDHL PALLD PCK1 PCNA PCOLCE PDCD6IP PDCL3 PDLIM7 PFKFB1 PHF6 PHKA2 PHKB PHYKPL PIP PKM PLOD2 PNPO POLR1C POTEI PPM1G PRELP PRG4 PRODH2 PRPF4 PRTN3 PSMD4 PSME3 PTK2B PUS1 PXMP2 PYCR1 PYCR2 PYCR3 RAB17 RAB8B RBM39 RBMX RBP5 RCN3 RDH16 RDH5 RHPN2 RMDN1 RPS15 RRM2 RTN4 S100A10 S100A11 S100A13 S100P SAT2 SCIN SCLY SCRN1 SCRN2 SDCCAG8 SEC14L4 SEC61B SELENOO SERPINA1 SERPINE1 SERPINF1 SF3A3 SFPQ SFXN2 SH3BGRL SHPK SLC16A3 SLC2A2 SLC37A4 SLCO1B1 SMS SORBS2 SORD SPTBN2 SQSTM1 SRI SRRT SRSF9 SSRP1 STAB2 STARD5 STAU1 STBD1 STEAP3 STEAP4 STK3 SUMO2 SYNE1 SYNGR2 SYNJ1 TAGLN TAP1 TAP2 TAT TBXAS1 TCOF1 TGFBRAP1 TGOLN2 THBS2 THOC5 TMCO1 TPD52 TPD52L2 TPM1 TPM4 TSTD1 TTC36 TTC38 TTN TTPA TXNL4A TXNRD1 UCHL1 UGT1A5 UGT1A7 UGT2B10 UGT2B7 UQCRB UROC1 VASP VCAN VNN1 XDH YIPF3 YTHDF3 YWHAH YWHAQ YWHAZ ZC3H15
